Gene lists read by software from the paper's tables and supplementary files (Rummagene). Names were converted to human gene symbols, whatever the organism studied; row order is not kept.

Genes (1663): AAGAB, AASDH, ABAT, ABCA2, ABCA7, ABCB7, ABCB8, ABCC1, ABCE1, ABHD12, ABHD17C, ABITRAM, ABL2, ABRAXAS2, ABTB2, ACAD10, ACBD4, ACD, ACKR3, ACOT11, ACOT7, ACOX2, ACOX3, ACSF2, ACTA2, ACTG1, ACTMAP, ACTN1, ACTN4, ACTR2, ACTR3, ADAM15, ADAM19, ADAMTS1, ADAMTSL4, ADARB1, ADCY7, ADD2, ADGRA3, ADGRE5, ADGRG6, ADIRF, ADK, ADRA2A, ADSS1, AEN, AGBL5, AGFG1, AGGF1, AGPAT5, AGTRAP, AHI1, AIF1, AIFM3, AIG1, AIRIM, AK2, AKT1S1, ALAD, ALDH16A1, ALDH1A2, ALDH2, ALDH4A1, ALDH5A1, ALDH6A1, ALG12, ALG6, ALS2CL, AMIGO1, AMIGO2, AMPD3, ANAPC2, ANGEL2, ANKFY1, ANKRD13A, ANKRD13D, ANKRD35, ANKRD46, ANKRD49, ANO10, ANXA6, ANXA7, AOX1, AP1B1, AP2A1, APBB3, APCDD1, API5, APLP2, APMAP, APOO, APPL2, ARB2A, ARG2, ARHGAP19, ARHGAP27, ARHGAP31, ARHGAP33, ARHGAP42, ARHGAP45, ARHGEF1, ARHGEF18, ARHGEF19, ARHGEF25, ARID3A, ARL6IP6, ARL8B, ARMC5, ARMH3, ARPP21, ARSD, ASF1B, ASL, ASS1, ATAD3A, ATF3, ATF6B, ATG13, ATG16L2, ATG4A, ATG4D, ATG9A, ATMIN, ATP13A1, ATP13A2, ATP1B1, ATP6AP1, ATP6V0E2, ATP6V1B2, ATP8B1, ATRAID, AXL, B3GALT4, B3GLCT, B4GALT1, BAG6, BAIAP2L1, BAK1, BAMBI, BBIP1, BCAR3, BCCIP, BCKDK, BCL2L12, BDH1, BDNF, BICD1, BICDL1, BLCAP, BLOC1S2, BMAL1, BMAL2, BMS1, BPHL, BRCC3, BRD3, BRF1, BRF2, BRIX1, BSG, BSPRY, BTBD10, BTBD2, BTD, C1GALT1, C1QL1, C1RL, C3, CA12, CAAP1, CABIN1, CABLES1, CABLES2, CACHD1, CACNB1, CALM3, CAND1, CANT1, CAP1, CAPN5, CAPZA1, CARF, CARNMT1, CASP9, CAT, CBX7, CC2D1B, CCDC15, CCDC191, CCDC43, CCDC47, CCDC50, CCDC59, CCDC69, CCDC85C, CCDC88B, CCDC9, CCDC9B, CCHCR1, CCN2, CCNA2, CCNC, CCND1, CCND3, CCNJ, CD44, CD68, CD99L2, CDC16, CDC20, CDC25A, CDC25B, CDC37, CDC42EP3, CDC42SE1, CDIP1, CDK16, CDK6, CDKN2C, CDKN2D, CDT1, CEBPD, CELF2, CEMIP, CENPO, CENPT, CEP131, CEP19, CEP250, CEP83, CEP95, CERCAM, CERK, CERS1, CERS6, CETN2, CFAP119, CFAP410, CHAC2, CHAF1A, CHEK2, CHORDC1, CHST2, CHSY1, CHTF18, CIART, CIITA, CLCN7, CLIP1, CLN6, CLSTN1, CLTC, CMPK1, CMSS1, CNKSR1, CNNM3, CNPPD1, CNPY3, CNTNAP1, CNTROB, COASY, COCH, COG4, COG8, COL11A1, COL9A2, COMMD2, COMMD9, COPB1, COPS5, COPS8, COQ10A, COQ8B, CORO1A, CORO1C, CORO6, COX20, CPE, CPEB2, CPED1, CPPED1, CPSF3, CPT1C, CPTP, CRABP1, CRACR2B, CREB3L4, CREBZF, CREG1, CRIM1, CROT, CRY1, CRYAB, CRYZ, CSDE1, CSE1L, CSPG4, CSRP2, CTSC, CTSD, CTSO, CTSV, CTTN, CUL2, CUL3, CUL9, CXXC1, CYB5D2, CYB5R3, CYFIP1, CYFIP2, CYP26B1, CYP27B1, CYP2S1, CYP2U1, CYRIB, D2HGDH, DACT1, DAGLB, DARS1, DBN1, DBP, DCAF11, DCAF12, DCAF13, DCAF7, DCBLD1, DCBLD2, DCTN2, DDAH1, DDB2, DDX10, DDX18, DDX20, DDX21, DDX41, DDX5, DDX52, DDX55, DEDD, DEF8, DELE1, DENND1A, DENND3, DENND5A, DENND6A, DET1, DEXI, DGAT1, DGCR2, DGKD, DGKQ, DHRS1, DHX29, DIPK1B, DIS3, DKK2, DLD, DNAAF10, DNAAF2, DNAJA4, DNAJB4, DNAJC2, DNAJC22, DNAJC24, DNAJC25, DNAJC3, DNAJC5, DNAJC7, DNM1L, DNTTIP2, DOCK4, DOK4, DPCD, DPF1, DPF3, DPH3, DPYSL2, DRC10, DSC2, DSC3, DSE, DSTYK, DUS3L, DUS4L, DUSP1, DUSP14, DUSP19, DUSP28, DUSP5, DUSP8, DVL2, DYNC1I2, DYRK1A, DZIP1L, DZIP3, E2F1, E4F1, ECE1, ECH1, ECHDC1, ECPAS, EDC3, EDEM1, EEIG1, EEPD1, EFL1, EFR3B, EHD1, EHMT2, EIF1AX, EIF2A, EIF2D, EIF2S1, EIF2S2, EIF3A, EIF3J, EIF3L, EIF4H, EIF5, ELK3, ELL2, ELMOD2, ELMOD3, ELOA, ELOVL4, EME2, EML2, ENC1, ENDOV, ENGASE, ENHO, ENKD1, ENOX1, ENOX2, EPAS1, EPB41, EPHX1, EPOR, EPRS1, ERCC2, ERCC4, ERG, ERGIC1, ERICH1, ERLIN2, ERMARD, ESYT1, ETAA1, ETF1, ETS1, EVA1C, EVI5L, EXOSC10, EXT1, EZR, F8, FADS3, FAH, FAM114A2, FAM131A, FAM171A2, FAM184B, FAM204A, FAM234A, FAM241B, FAM81A, FANCC, FANCG, FARP2, FASTKD2, FBF1, FBLN1, FBRS, FBXL4, FBXL6, FBXO28, FBXO41, FBXO44, FBXO7, FECH, FERMT2, FGF10, FHL3, FILIP1L, FLNB, FLOT2, FLT1, FLYWCH2, FMNL2, FN3KRP, FNTA, FOS, FOSL1, FOXD2, FOXF2, FOXM1, FOXN3, FOXP1, FPGT, FRAT2, FSTL1, FTSJ1, FUCA1, FUCA2, FUT4, FUT8, FXYD6, G2E3, G3BP1, G6PD, GABPB1, GABRA1, GADD45G, GALC, GALM, GALNT12, GANC, GAPDH, GARS1, GAS6, GATA2, GATAD1, GATD1, GBA1, GCAT, GCH1, GCLC, GCLM, GDAP2, GDF11, GDI1, GFRA2, GGA1, GGA2, GGCX, GGPS1, GHDC, GIT1, GJB2, GLB1, GLIPR1, GLIS3, GLMN, GLMP, GLS, GLT8D1, GMEB2, GMIP, GMPPA, GNAZ, GNG10, GNG7, GNL2, GNL3, GNPNAT1, GOLT1B, GPAA1, GPAT3, GPATCH4, GPR146, GPR153, GPRC5B, GPRIN3, GRAMD1A, GRAMD1B, GRAMD4, GRHL1, GRIN3B, GRK2, GRN, GRSF1, GSK3B, GSPT1, GSS, GSTK1, GTF2F1, GTF2H1, GTPBP4, GTPBP8, GTSE1, GUCD1, GUF1, GYG2, GYPC, GYS1, H2AJ, H2AZ2, HADHA, HADHB, HARBI1, HAUS4, HAUS5, HBEGF, HBS1L, HCN2, HDAC11, HDAC2, HDAC3, HDAC4, HDAC6, HEMK1, HEXA, HEY1, HIC1, HINT3, HIRIP3, HJURP, HLA-DMA, HLA-DMB, HMG20B, HMGCR, HNMT, HNRNPH3, HOMER3, HOXA5, HOXB3, HOXB4, HOXB6, HOXB7, HOXC10, HPDL, HPS4, HPSE, HR, HS1BP3, HSD11B1L, HSP90AB1, HSPA13, HSPA14, HSPA2, HSPA4, HSPB7, HSPG2, HSPH1, HUNK, HUWE1, HYI, HYOU1, ICE2, IDE, IDH2, IDUA, IFFO1, IFRD1, IFT122, IFT38, IGFBP3, IGFBP6, IGFLR1, IGLON5, IL11RA, IL13RA1, IL18, IL6R, IL7R, ILK, INCENP, ING5, INKA2, INPP5B, INPP5J, INPPL1, INTS1, INTS13, INTS8, IPO7, IPO9, IQANK1, IQGAP3, IRF2BP2, IRGQ, ISM1, ITGA2, ITGA3, ITGA5, ITGA7, ITGB2, ITGB3, ITGB4, ITGB7, ITM2C, ITPK1, ITPKA, ITPR1, IVNS1ABP, JADE2, JAG1, JMJD6, JMJD8, KATNB1, KAZALD1, KBTBD8, KCNC4, KCNH2, KCNMA1, KCTD1, KCTD18, KDM6B, KHK, KIF22, KIF2C, KIF4A, KIF7, KIFC2, KLC4, KLF13, KLF15, KLF6, KLHDC2, KLHDC3, KLHDC8B, KLHL20, KLHL22, KLHL27, KLHL29, KLHL36, KLHL7, KLK10, KMT5C, KPNA1, KPNA2, KPNA4, KPNB1, KRABD3, KSR1, L3HYPDH, LACTB, LAMP1, LAMP2, LARP1B, LARP4, LARS1, LASP1, LCP1, LDAH, LEMD2, LEPROT, LGALS3, LGMN, LHX9, LIAS, LIG1, LIPE, LMAN1, LMLN, LMNA, LMO2, LMO4, LMO7, LONP1, LONRF3, LPP, LRP11, LRP5, LRP8, LRRC24, LRRC41, LRRC45, LRRC8B, LRRC8C, LSG1, LSM14B, LSP1, LTBP3, LTBP4, LTC4S, LTV1, LY96, LYAR, LYRM7, LYSMD2, LZTFL1, MADCAM1, MAEA, MAGEH1, MAK16, MAMLD1, MANSC1, MAP1B, MAP2K1, MAP2K3, MAP3K1, MAP3K4, MAP3K7CL, MAP4K2, MAP4K4, MAPK14, MAPK3, MAPK8IP2, MARCHF8, MARK3, MARK4, MAST4, MATCAP1, MCM2, MCM3, MDGA1, ME1, MED12, MED15, MED17, MED23, MED28, MEF2D, MEGF8, MEN1, MET, METAP1, METTL15, METTL25B, METTL27, MFF, MFSD12, MFSD2A, MGRN1, MIB2, MICAL1, MIER2, MIIP, MIMS2, MINDY1, MINPP1, MIS12, MISP, MKS1, MLX, MLYCD, MMD, MMP11, MMP14, MMP15, MMS19, MORF4L1, MOV10, MPHOSPH6, MPND, MPP1, MPP2, MPPE1, MPST, MR1, MRC2, MRE11, MREG, MRM1, MRPL32, MRPL39, MRPL42, MRPL52, MRPS10, MRPS22, MRPS31, MSH5, MSL3, MSN, MSRA, MT-ATP8, MT-CO3, MT-CYB, MT-ND1, MT-ND2, MT-ND4, MT-ND5, MTARC2, MTERF3, MTHFD1, MTHFD1L, MTIF3, MTMR1, MTMR14, MTMR2, MTPAP, MTREX, MTRF1, MTX2, MXD3, MXI1, MYB, MYBL2, MYCBPAP, MYCL, MYLIP, MYO19, MYO1E, MYORG, NAA15, NAA20, NAA25, NAA35, NAA40, NAA50, NACA, NADSYN1, NAE1, NAGA, NBAS, NBL1, NCAPD2, NCAPH, NCAPH2, NCBP2, NCKAP1L, NCS1, NDE1, NDFIP1, NDRG1, NDUFAF1, NDUFAF7, NDUFS2, NDUFV1, NEDD9, NEO1, NET1, NETO2, NEXN, NFATC2IP, NFE2, NFE2L1, NFXL1, NHERF1, NHERF2, NIFK, NIPAL3, NISCH, NKIRAS2, NKPD1, NLGN2, NLRC5, NLRX1, NME3, NMNAT1, NMNAT3, NOC3L, NOL10, NOL11, NOL4L, NOL7, NOP58, NOXA1, NPC1, NPEPL1, NPHP4, NPTX1, NR1D1, NR2F1, NR2F2, NR4A1, NR4A3, NRAS, NRDC, NRP1, NSMF, NT5C2, NT5DC1, NUAK2, NUBPL, NUCB1, NUDT16, NUDT16L1, NUDT18, NUDT5, NUDT6, NUMA1, NUP210, NUP35, NUP50, NUPR1, NUS1, NVL, NXF1, OARD1, OBSL1, OCRL, OGG1, OLFML2B, OPA1, ORC3, ORC5, ORMDL3, OSGEPL1, OTULINL, OXA1L, P2RX4, P2RX5, P2RX7, P3H3, P4HTM, PACRGL, PACS2, PAFAH2, PAK1IP1, PAK4, PAK5, PALB2, PALM, PALS2, PAPLN, PAQR8, PARN, PARP11, PARP14, PARVA, PASK, PAWR, PBDC1, PBXIP1, PCCB, PCDH12, PCGF6, PCIF1, PCOLCE, PCSK4, PDCD7, PDE12, PDE4D, PDE8A, PDK3, PDLIM5, PDXK, PDXP, PEA15, PELI3, PEPD, PEX1, PEX12, PEX19, PEX6, PFKFB3, PFKL, PFKP, PGAP6, PGD, PGGT1B, PGM3, PGS1, PHF10, PHF7, PHKA1, PHKA2, PI4K2B, PIBF1, PICALM, PIDD1, PIEZO1, PIF1, PIGH, PIGS, PIGV, PIK3AP1, PIK3C2B, PIP4P1, PITRM1, PKM, PKN1, PKN3, PLA2G4A, PLA2G6, PLAA, PLAGL1, PLCG1, PLD3, PLEKHA1, PLEKHA3, PLEKHG3, PLEKHG5, PLEKHH3, PLIN4, PLOD1, PLOD2, PLPPR3, PLRG1, PLXNA3, PLXND1, PMEPA1, PNCK, PNKD, PNKP, PNMA2, PNPLA2, PNPLA6, PNPLA7, PODNL1, PODXL2, POLD1, POLR1F, POLR3F, POMGNT1, POR, PPAT, PPCS, PPHLN1, PPID, PPIF, PPIP5K1, PPM1F, PPM1K, PPME1, PPP1R11, PPP1R18, PPP1R1C, PPP1R35, PPP1R9B, PPP2CA, PPP2CB, PPP2R2A, PPP2R5A, PPP2R5B, PPP3CC, PPP4R3A, PPWD1, PRELID3B, PRKAB1, PRKAR1A, PRKCD, PRKCE, PRKD2, PRKRA, PRMT3, PROCA1, PRORP, PROSER2, PRPF40B, PRPSAP1, PRR19, PRSS23, PSMA1, PSMA6, PSMC2, PSMD12, PSMD14, PSRC1, PTGES, PTGR3, PTGS2, PTP4A2, PTPN7, PTPRR, PUM3, PUS7L, PWP1, PXMP2, QARS1, QNG1, QPRT, QSOX1, QTMAN, RAB10, RAB11FIP3, RAB18, RAB1A, RAB26, RAB28, RAB33B, RAB37, RAB7A, RABGAP1L, RACGAP1, RAD17, RAD51B, RAD54L, RALA, RANBP2, RAP1GDS1, RARS1, RASGRP2, RASL10A, RASSF5, RBKS, RBM14, RBM18, RBM19, RBM3, RBM45, RBP4, RCBTB2, RCC2, RCSD1, RDM1, REEP6, RETREG2, RETSAT, REXO5, RFC2, RFC5, RFX5, RHBDF1, RHBDF2, RHBDL1, RHOBTB2, RHOV, RHPN1, RILPL1, RIMKLA, RIOK1, RIOK2, RIPK1, RLIG1, RMI2, RMND5B, RMP64, RND1, RNF103, RNF115, RNF135, RNF14, RNF157, RNF168, RNF187, RNF207, RNF208, RNF215, RNF217, RNPEP, ROM1, RPF1, RPF2, RPS6KA1, RPS6KB2, RPS6KC1, RRAGB, RRN3, RSL1D1, RSL24D1, RTCA, RTKN, RTN4, RUBCN, RUFY3, RUNX1, RWDD4, RXRA, RXYLT1, RYK, S100PBP, S1PR2, S1PR5, SACK1B, SACS, SAMD4A, SAPCD1, SAR1A, SARS2, SAXO3, SAYSD1, SC5D, SCAMP4, SCD5, SCLT1, SCMH1, SCN4B, SCNN1A, SCNN1D, SCPEP1, SDAD1, SEC11C, SEC22C, SEC23B, SECISBP2, SEH1L, SELENOI, SELENON, SELENOP, SELENOT, SEMA3F, SEMA4A, SEMA4B, SEMA4C, SEMA4D, SEPTIN10, SEPTIN11, SERBP1, SERPINB10, SERPINE1, SERPINE2, SERPINF1, SESN1, SESN2, SFMBT1, SFXN1, SGK1, SH2B2, SH2B3, SH2D3C, SH3BP5L, SH3GLB1, SH3RF1, SHC4, SHMT2, SIAE, SIGIRR, SIPA1, SIRT3, SIRT5, SIVA1, SIX5, SLAIN2, SLC12A2, SLC16A13, SLC16A5, SLC16A6, SLC20A1, SLC22A17, SLC22A31, SLC25A10, SLC25A24, SLC25A25, SLC25A34, SLC25A43, SLC29A1, SLC2A11, SLC2A4RG, SLC2A6, SLC30A5, SLC30A7, SLC33A1, SLC35B2, SLC35B3, SLC40A1, SLC41A1, SLC41A3, SLC43A1, SLC44A2, SLC4A1AP, SLC51A, SLC66A3, SLC7A11, SLC7A5, SLC9A9, SMAD6, SMAD7, SMAP2, SMARCD2, SMARCD3, SMARCE1, SMIM1, SMIM19, SMO, SMPD1, SMTN, SMU1, SMURF2, SMYD2, SNRNP25, SNX20, SNX33, SORBS3, SORT1, SPA17, SPAG4, SPAG5, SPARC, SPECC1, SPINT2, SPON2, SPP1, SPRYD7, SPTLC2, SQLE, SRD5A3, SREBF1, SRFBP1, SRGAP1, SRP19, SRP72, SRPK3, SRSF2, SRSF4, SSB, SSH3, SSR3, SSX2IP, ST3GAL3, ST6GAL1, ST7L, STAG3, STBD1, STEAP3, STING1, STK10, STK17A, STT3A, SUGCT, SUGT1, SUPT6H, SUPT7L, SUSD1, SWAP70, SYNCRIP, SYNE3, SYNGR1, SYNJ2BP, SYNM, SYTL1, SYTL2, TADA1, TADA3, TAF1B, TAF5, TAGLN, TANGO2, TASOR, TBC1D10B, TBC1D2, TBC1D22B, TBC1D30, TBC1D8, TBX3, TCF7L1, TCN2, TCP1, TDG, TDP2, TEAD1, TEAD2, TEDC2, TEF, TEFM, TELO2, TENM3, TERF2IP, TEX261, TFB2M, TGFB2, TGS1, THAP1, THAP8, THBS3, THEM4, THEM6, THRA, THUMPD1, TICAM1, TIFA, TIMP3, TIPARP, TIPRL, TK2, TKFC, TKT, TLE3, TLE6, TLL2, TMBIM1, TMC6, TMC8, TMCO4, TMEM120A, TMEM121, TMEM131L, TMEM143, TMEM144, TMEM170A, TMEM185A, TMEM205, TMEM240, TMEM260, TMEM38A, TMEM42, TMEM63C, TMEM8B, TMEM9, TMEM97, TMOD1, TMUB2, TMX3, TNC, TNFRSF11B, TNFRSF12A, TNFRSF1A, TNIP1, TNRC18, TNXB, TOMM34, TONSL, TOP1, TOR1AIP2, TOR4A, TP53INP2, TP73, TPCN2, TPP2, TPRG1L, TPX2, TRA2A, TRIB1, TRIM13, TRIM3, TRIM36, TRIM37, TRIM41, TRIM45, TRIM56, TRIM65, TRIT1, TRMT10A, TRMT10B, TRMT13, TRMT44, TRMT6, TRMT61B, TRNT1, TROAP, TRPC4AP, TSC22D2, TSC22D4, TSEN34, TSLIG3A, TSLIG3B, TSPAN14, TSPAN15, TSPAN2, TSPAN32, TSPAN33, TSPAN4, TSPYL1, TST, TTC19, TTC27, TTC38, TTC39B, TTC7A, TTC8, TTYH2, TTYH3, TUBA4A, TUBB2A, TUFT1, TWF1, TWIST1, TXNIP, TXNL1, TXNRD1, TYMS, TYRO3, TYSND1, TYW3, UAP1, UAP1L1, UBE2K, UBE2V2, UBE3A, UBL7, UBR4, UCHL3, UFM1, UGDH, ULK1, ULK2, ULK3, UNC119, UNC13D, UNC50, UNKL, UPP1, UPRT, UQCRC1, URI1, USH1C, USP12, USP15, USP19, USP20, USP38, USP43, USP7, UST, UTP15, UTP25, UTP3, VARS1, VASP, VAV3, VCPKMT, VEGFC, VGF, VILL, VIM, VMAC, VMP1, VPS50, VPS9D1, VSIR, VWA7, VWF, WDR1, WDR27, WDR31, WDR35, WDR43, WDR53, WDR5B, WDR75, WDR89, WDR91, WDTC1, WHR1, WIPF3, WLS, WNT2B, WRAP73, WWC2, XPC, XRCC3, XRCC4, XRCC6, YDJC, YME1L1, YOD1, YPEL1, YPEL4, YTHDF2, YWHAQ, YY1, ZBED8, ZBTB21, ZBTB24, ZBTB47, ZC3H7B, ZC3H8, ZCCHC3, ZCCHC9, ZDHHC1, ZDHHC21, ZFP30, ZFP69, ZFP90, ZFTRAF1, ZFYVE21, ZHX2, ZMIZ2, ZMPSTE24, ZMYM6, ZNF140, ZNF180, ZNF202, ZNF219, ZNF25, ZNF274, ZNF32, ZNF331, ZNF354A, ZNF354C, ZNF362, ZNF365, ZNF383, ZNF395, ZNF438, ZNF503, ZNF527, ZNF554, ZNF565, ZNF566, ZNF572, ZNF613, ZNF688, ZNF697, ZNF706, ZNF791, ZNF800, ZNF839, ZNHIT6, ZZZ3
Column: mgen-12-01826-s020.xlsx-TableS15-EXTERNAL_GENE_NAME_BOMAC

Genes (1671): AAGAB, AASDH, ABAT, ABCA2, ABCA7, ABCB7, ABCB8, ABCC1, ABCE1, ABHD12, ABHD17C, ABITRAM, ABL2, ABRAXAS2, ABTB2, ACAD10, ACBD4, ACD, ACKR3, ACOT11, ACOT7, ACOX2, ACOX3, ACSF2, ACTA2, ACTG1, ACTMAP, ACTN1, ACTN4, ACTR2, ACTR3, ADAM15, ADAM19, ADAMTS1, ADAMTSL4, ADARB1, ADCY7, ADD2, ADGRA3, ADGRE5, ADGRG6, ADIRF, ADK, ADRA2A, ADSS1, AEN, AGBL5, AGFG1, AGGF1, AGPAT5, AGTRAP, AHI1, AIF1, AIFM3, AIG1, AIRIM, AK2, AKT1S1, ALAD, ALDH16A1, ALDH1A2, ALDH2, ALDH4A1, ALDH5A1, ALDH6A1, ALG12, ALG6, ALS2CL, AMIGO1, AMIGO2, AMPD3, ANAPC2, ANGEL2, ANKFY1, ANKRD13A, ANKRD13D, ANKRD35, ANKRD46, ANKRD49, ANO10, ANXA6, ANXA7, AOX1, AP1B1, AP2A1, APBB3, APCDD1, API5, APLP2, APMAP, APOO, APPL2, ARB2A, ARG2, ARHGAP19, ARHGAP27, ARHGAP31, ARHGAP33, ARHGAP42, ARHGAP45, ARHGEF1, ARHGEF18, ARHGEF19, ARHGEF25, ARID3A, ARL6IP6, ARL8B, ARMC5, ARMH3, ARPP21, ARSD, ASF1B, ASL, ASS1, ATAD3A, ATF3, ATF6B, ATG13, ATG16L2, ATG4A, ATG4D, ATG9A, ATMIN, ATP13A1, ATP13A2, ATP1B1, ATP6AP1, ATP6V0E2, ATP6V1B2, ATP8B1, ATRAID, AXL, B3GALT4, B3GLCT, B4GALT1, BAG6, BAIAP2L1, BAK1, BAMBI, BBIP1, BCAR3, BCCIP, BCKDK, BCL2L12, BDH1, BDNF, BICD1, BICDL1, BLCAP, BLOC1S2, BMAL1, BMAL2, BMS1, BPHL, BRCC3, BRD3, BRF1, BRF2, BRIX1, BSG, BSPRY, BTBD10, BTBD2, BTD, C1GALT1, C1QL1, C1RL, C1orf159, C1orf52, C22orf39, C2orf68, C2orf76, C3, C6orf47, CA12, CAAP1, CABIN1, CABLES1, CABLES2, CACHD1, CACNB1, CALM3, CAND1, CANT1, CAP1, CAPN5, CAPZA1, CARF, CARNMT1, CASP9, CAT, CBX7, CC2D1B, CCDC15, CCDC191, CCDC43, CCDC47, CCDC50, CCDC59, CCDC69, CCDC85C, CCDC88B, CCDC9, CCDC9B, CCHCR1, CCN2, CCNA2, CCNC, CCND1, CCND3, CCNJ, CD44, CD68, CD99L2, CDC16, CDC20, CDC25A, CDC25B, CDC37, CDC42EP3, CDC42SE1, CDIP1, CDK16, CDK6, CDKN2C, CDKN2D, CDT1, CEBPD, CELF2, CEMIP, CENPO, CENPT, CEP131, CEP19, CEP250, CEP83, CEP95, CERCAM, CERK, CERS1, CERS6, CETN2, CFAP119, CFAP410, CHAC2, CHAF1A, CHEK2, CHORDC1, CHST2, CHSY1, CHTF18, CIART, CIITA, CLCN7, CLIP1, CLN6, CLSTN1, CLTC, CMPK1, CMSS1, CNKSR1, CNNM3, CNPPD1, CNPY3, CNTNAP1, CNTROB, COASY, COCH, COG4, COG8, COL11A1, COL9A2, COMMD2, COMMD9, COPB1, COPS5, COPS8, COQ10A, COQ8B, CORO1A, CORO1C, CORO6, COX20, CPE, CPEB2, CPED1, CPPED1, CPSF3, CPT1C, CPTP, CRABP1, CRACR2B, CREB3L4, CREBZF, CREG1, CRIM1, CROT, CRY1, CRYAB, CRYZ, CSDE1, CSE1L, CSPG4, CSRP2, CTSC, CTSD, CTSO, CTSV, CTTN, CUL2, CUL3, CUL9, CXXC1, CXorf38, CYB5D2, CYB5R3, CYFIP1, CYFIP2, CYP26B1, CYP27B1, CYP2S1, CYP2U1, CYRIB, D2HGDH, DACT1, DAGLB, DARS1, DBN1, DBP, DCAF11, DCAF12, DCAF13, DCAF7, DCBLD1, DCBLD2, DCTN2, DDAH1, DDB2, DDX10, DDX18, DDX20, DDX21, DDX41, DDX5, DDX52, DDX55, DEDD, DEF8, DELE1, DENND1A, DENND3, DENND5A, DENND6A, DET1, DEXI, DGAT1, DGCR2, DGKD, DGKQ, DHRS1, DHX29, DIPK1B, DIS3, DKK2, DLD, DNAAF10, DNAAF2, DNAJA4, DNAJB4, DNAJC2, DNAJC22, DNAJC24, DNAJC25, DNAJC3, DNAJC5, DNAJC7, DNM1L, DNTTIP2, DOCK4, DOK4, DPCD, DPF1, DPF3, DPH3, DPYSL2, DRC10, DSC2, DSC3, DSE, DSTYK, DUS3L, DUS4L, DUSP1, DUSP14, DUSP19, DUSP28, DUSP5, DUSP8, DVL2, DYNC1I2, DYRK1A, DZIP1L, DZIP3, E2F1, E4F1, ECE1, ECH1, ECHDC1, ECPAS, EDC3, EDEM1, EEIG1, EEPD1, EFL1, EFR3B, EHD1, EHMT2, EIF1AX, EIF2A, EIF2D, EIF2S1, EIF2S2, EIF3A, EIF3J, EIF3L, EIF4H, EIF5, ELK3, ELL2, ELMOD2, ELMOD3, ELOA, ELOVL4, EME2, EML2, ENC1, ENDOV, ENGASE, ENHO, ENKD1, ENOX1, ENOX2, EPAS1, EPB41, EPHX1, EPOR, EPRS1, ERCC2, ERCC4, ERG, ERGIC1, ERICH1, ERLIN2, ERMARD, ESYT1, ETAA1, ETF1, ETS1, EVA1C, EVI5L, EXOSC10, EXT1, EZR, F8, FADS3, FAH, FAM114A2, FAM131A, FAM171A2, FAM184B, FAM204A, FAM234A, FAM241B, FAM81A, FANCC, FANCG, FARP2, FASTKD2, FBF1, FBLN1, FBRS, FBXL4, FBXL6, FBXO28, FBXO41, FBXO44, FBXO7, FECH, FERMT2, FGF10, FHL3, FILIP1L, FLNB, FLOT2, FLT1, FLYWCH2, FMNL2, FN3KRP, FNTA, FOS, FOSL1, FOXD2, FOXF2, FOXM1, FOXN3, FOXP1, FPGT, FRAT2, FSAF1, FSTL1, FTCDNL1, FTSJ1, FUCA1, FUCA2, FUT4, FUT8, FXYD6, G2E3, G3BP1, G6PD, GABPB1, GABRA1, GADD45G, GALC, GALM, GALNT12, GANC, GAPDH, GARS1, GAS6, GATA2, GATAD1, GATD1, GBA1, GCAT, GCH1, GCLC, GCLM, GDAP2, GDF11, GDI1, GFRA2, GGA1, GGA2, GGCX, GGPS1, GHDC, GIT1, GJB2, GLB1, GLIPR1, GLIS3, GLMN, GLMP, GLS, GLT8D1, GMEB2, GMIP, GMPPA, GNAZ, GNG10, GNG7, GNL2, GNL3, GNPNAT1, GOLT1B, GPAA1, GPAT3, GPATCH4, GPR146, GPR153, GPRC5B, GPRIN3, GRAMD1A, GRAMD1B, GRAMD4, GRHL1, GRIN3B, GRK2, GRN, GRSF1, GSK3B, GSPT1, GSS, GSTK1, GTF2F1, GTF2F2, GTF2H1, GTPBP4, GTPBP8, GTSE1, GUCD1, GUF1, GYG2, GYPC, GYS1, H2AJ, H2AZ2, HADHA, HADHB, HARBI1, HAUS4, HAUS5, HBEGF, HBS1L, HCN2, HDAC11, HDAC2, HDAC3, HDAC4, HDAC6, HEMK1, HEXA, HEY1, HIC1, HINT3, HIRIP3, HJURP, HLA-DMA, HLA-DMB, HMG20B, HMGCR, HNMT, HNRNPH3, HOMER3, HOXA5, HOXB3, HOXB4, HOXB6, HOXB7, HOXC10, HPDL, HPS4, HPSE, HR, HS1BP3, HSD11B1L, HSP90AB1, HSPA13, HSPA14, HSPA2, HSPA4, HSPB7, HSPG2, HSPH1, HUNK, HUWE1, HYI, HYOU1, ICE2, IDE, IDH2, IDUA, IFFO1, IFRD1, IFT122, IFT38, IGFBP3, IGFBP6, IGFLR1, IGLON5, IL11RA, IL13RA1, IL18, IL6R, IL7R, ILK, INCENP, ING5, INKA2, INPP5B, INPP5J, INPPL1, INTS1, INTS13, INTS8, IPO7, IPO9, IQANK1, IQGAP3, IRF2BP2, IRGQ, ISM1, ITGA2, ITGA3, ITGA5, ITGA7, ITGAE, ITGB2, ITGB3, ITGB4, ITGB7, ITM2C, ITPK1, ITPKA, ITPR1, IVNS1ABP, JADE2, JAG1, JMJD6, JMJD8, KATNB1, KAZALD1, KBTBD8, KCNC4, KCNH2, KCNMA1, KCTD1, KCTD18, KDM6B, KHK, KIF22, KIF2C, KIF4A, KIF7, KIFC2, KLC4, KLF13, KLF15, KLF6, KLHDC2, KLHDC3, KLHDC8B, KLHL20, KLHL22, KLHL27, KLHL29, KLHL36, KLHL7, KLK10, KMT5C, KPNA1, KPNA2, KPNA4, KPNB1, KRABD3, KSR1, L3HYPDH, LACTB, LAMP1, LAMP2, LARP1B, LARP4, LARS1, LASP1, LCP1, LDAH, LEMD2, LEPROT, LGALS3, LGMN, LHX9, LIAS, LIG1, LIPE, LMAN1, LMLN, LMNA, LMO2, LMO4, LMO7, LONP1, LONRF3, LPP, LRP11, LRP5, LRP8, LRRC24, LRRC41, LRRC45, LRRC8B, LRRC8C, LSG1, LSM14B, LSP1, LTBP3, LTBP4, LTC4S, LTV1, LY96, LYAR, LYRM7, LYSMD2, LZTFL1, MADCAM1, MAEA, MAGEH1, MAK16, MAMLD1, MANSC1, MAP1B, MAP2K1, MAP2K3, MAP3K1, MAP3K4, MAP3K7CL, MAP4K2, MAP4K4, MAPK14, MAPK3, MAPK8IP2, MARCHF8, MARK3, MARK4, MAST4, MATCAP1, MCM2, MCM3, MDGA1, ME1, MED12, MED15, MED17, MED23, MED28, MEF2D, MEGF8, MEN1, MET, METAP1, METTL15, METTL25B, METTL27, MFF, MFSD12, MFSD2A, MGRN1, MIB2, MICAL1, MIER2, MIIP, MIMS2, MINDY1, MINPP1, MIS12, MISP, MKS1, MLX, MLYCD, MMD, MMP11, MMP14, MMP15, MMS19, MORF4L1, MOV10, MPHOSPH6, MPND, MPP1, MPP2, MPPE1, MPST, MR1, MRC2, MRE11, MREG, MRM1, MRPL32, MRPL39, MRPL42, MRPL52, MRPS10, MRPS22, MRPS31, MSH5, MSL3, MSN, MSRA, MTARC2, MTERF3, MTHFD1, MTHFD1L, MTIF3, MTMR1, MTMR14, MTMR2, MTPAP, MTREX, MTRF1, MTX2, MXD3, MXI1, MYB, MYBL2, MYCBPAP, MYCL, MYLIP, MYO19, MYO1E, MYORG, NAA15, NAA20, NAA25, NAA35, NAA40, NAA50, NACA, NADSYN1, NAE1, NAGA, NBAS, NCAPD2, NCAPH, NCAPH2, NCBP2, NCKAP1L, NCS1, NDE1, NDFIP1, NDRG1, NDUFAF1, NDUFAF7, NDUFS2, NDUFV1, NEDD9, NEO1, NET1, NETO2, NEXN, NFATC2IP, NFE2, NFE2L1, NFXL1, NHERF1, NHERF2, NIFK, NIPAL3, NISCH, NKIRAS2, NKPD1, NLGN2, NLRC5, NLRX1, NME3, NME4, NMNAT1, NMNAT3, NOC3L, NOL10, NOL11, NOL4L, NOL7, NOP58, NOXA1, NPC1, NPHP4, NPTX1, NR1D1, NR2F1, NR2F2, NR4A1, NR4A3, NRAS, NRDC, NRP1, NSMF, NT5C2, NT5DC1, NUAK2, NUBPL, NUCB1, NUDT16, NUDT16L1, NUDT18, NUDT5, NUDT6, NUMA1, NUP210, NUP35, NUP50, NUPR1, NUS1, NVL, NXF1, OARD1, OBSL1, OCRL, OGG1, OLFML2B, OPA1, ORC3, ORC5, ORMDL3, OSGEPL1, OTULINL, OXA1L, P2RX4, P2RX7, P3H3, P4HTM, PACRGL, PACS2, PAFAH2, PAK1IP1, PAK4, PAK5, PALB2, PALM, PALS2, PAPLN, PAQR8, PARN, PARP11, PARP14, PARVA, PASK, PAWR, PBDC1, PBXIP1, PCCB, PCDH12, PCGF6, PCIF1, PCOLCE, PCSK4, PDCD7, PDE12, PDE4D, PDE8A, PDK3, PDLIM5, PDXK, PDXP, PEA15, PELI3, PEPD, PEX1, PEX12, PEX19, PEX6, PFKFB3, PFKL, PFKP, PGAP6, PGD, PGGT1B, PGM3, PGS1, PHF10, PHF7, PHKA1, PHKA2, PI4K2B, PIBF1, PICALM, PIDD1, PIEZO1, PIF1, PIGH, PIGS, PIGV, PIK3AP1, PIK3C2B, PIP4P1, PITRM1, PKM, PKN1, PKN3, PLA2G4A, PLA2G6, PLAA, PLAC8, PLAGL1, PLCG1, PLD3, PLEKHA1, PLEKHA3, PLEKHG3, PLEKHG5, PLEKHH3, PLIN4, PLOD1, PLOD2, PLPPR3, PLRG1, PLXNA3, PLXND1, PMEPA1, PNCK, PNKD, PNKP, PNMA2, PNPLA2, PNPLA6, PNPLA7, PODNL1, PODXL2, POLD1, POLR1F, POLR3F, POMGNT1, POR, PPAT, PPCS, PPHLN1, PPID, PPIF, PPIP5K1, PPM1F, PPM1K, PPME1, PPP1R11, PPP1R18, PPP1R1C, PPP1R35, PPP1R9B, PPP2CA, PPP2CB, PPP2R2A, PPP2R5A, PPP2R5B, PPP3CC, PPP4R3A, PPWD1, PRELID3B, PRKAB1, PRKAR1A, PRKCD, PRKCE, PRKD2, PRKRA, PRMT3, PROCA1, PRORP, PROSER2, PRPF40B, PRPSAP1, PRR19, PRSS23, PSMA1, PSMA6, PSMC2, PSMD12, PSMD14, PSRC1, PTGES, PTGR3, PTGS2, PTP4A2, PTPN7, PTPRR, PUM3, PUS7L, PWP1, PXMP2, QARS1, QNG1, QPRT, QSOX1, QTMAN, RAB10, RAB11FIP3, RAB18, RAB1A, RAB26, RAB28, RAB33B, RAB37, RAB7A, RABGAP1L, RACGAP1, RAD17, RAD51B, RAD54L, RALA, RANBP2, RAP1GDS1, RARS1, RASGRP2, RASL10A, RASSF5, RBKS, RBM14, RBM18, RBM19, RBM3, RBM45, RBP4, RCBTB2, RCC2, RCSD1, RDM1, REEP6, RETREG2, RETSAT, REXO5, RFC2, RFC5, RFX5, RHBDF1, RHBDF2, RHBDL1, RHOBTB2, RHOV, RHPN1, RILPL1, RIMKLA, RIOK1, RIOK2, RIPK1, RLIG1, RMI2, RMND5B, RMP64, RND1, RNF103, RNF115, RNF135, RNF14, RNF157, RNF168, RNF187, RNF207, RNF208, RNF215, RNF217, RNPEP, ROM1, RPF1, RPF2, RPS6KA1, RPS6KB2, RPS6KC1, RRAGB, RRN3, RSL1D1, RSL24D1, RTCA, RTKN, RTN4, RUBCN, RUFY3, RUNX1, RWDD4, RXRA, RXYLT1, RYK, S100PBP, S1PR2, S1PR5, SACK1B, SACS, SAMD4A, SAPCD1, SAR1A, SARS2, SAXO3, SAYSD1, SC5D, SCAMP4, SCD5, SCLT1, SCMH1, SCN4B, SCNN1A, SCNN1D, SCPEP1, SDAD1, SEC11C, SEC22C, SEC23B, SECISBP2, SEH1L, SELENOI, SELENON, SELENOP, SELENOT, SEMA3F, SEMA4A, SEMA4B, SEMA4C, SEMA4D, SEPTIN10, SEPTIN11, SERBP1, SERPINB10, SERPINE1, SERPINE2, SERPINF1, SESN1, SESN2, SFMBT1, SFXN1, SGK1, SH2B2, SH2B3, SH2D3C, SH3BP5L, SH3GLB1, SH3RF1, SHC4, SHMT2, SIAE, SIGIRR, SIPA1, SIRT3, SIRT5, SIVA1, SIX5, SLAIN2, SLC12A2, SLC16A13, SLC16A5, SLC16A6, SLC20A1, SLC22A17, SLC22A31, SLC25A10, SLC25A24, SLC25A25, SLC25A34, SLC25A43, SLC29A1, SLC2A11, SLC2A4RG, SLC2A6, SLC30A5, SLC30A7, SLC33A1, SLC35B2, SLC35B3, SLC40A1, SLC41A1, SLC41A3, SLC43A1, SLC44A2, SLC4A1AP, SLC51A, SLC66A3, SLC7A11, SLC7A5, SLC9A9, SMAD6, SMAD7, SMAP2, SMARCD2, SMARCD3, SMARCE1, SMIM1, SMIM19, SMO, SMPD1, SMTN, SMU1, SMURF2, SMYD2, SNRNP25, SNX20, SNX33, SORBS3, SORT1, SP140, SPA17, SPAG4, SPAG5, SPARC, SPECC1, SPINT2, SPON2, SPP1, SPRYD7, SPTLC2, SQLE, SRD5A3, SREBF1, SRFBP1, SRGAP1, SRP19, SRP72, SRPK3, SRSF2, SRSF4, SSB, SSH3, SSR3, SSX2IP, ST3GAL3, ST6GAL1, ST7L, STAG3, STBD1, STEAP3, STING1, STK10, STK17A, STT3A, SUGCT, SUGT1, SUPT6H, SUPT7L, SUSD1, SWAP70, SYNCRIP, SYNE3, SYNGR1, SYNJ2BP, SYNM, SYTL1, SYTL2, TADA1, TADA3, TAF1B, TAF5, TAGLN, TANGO2, TASOR, TBC1D10B, TBC1D2, TBC1D22B, TBC1D30, TBC1D8, TBX3, TCF7L1, TCN2, TCP1, TDG, TDP2, TEAD1, TEAD2, TEDC2, TEF, TEFM, TELO2, TENM3, TERF2IP, TEX261, TFB2M, TGFB2, TGS1, THAP1, THAP8, THBS3, THEM4, THEM6, THRA, THUMPD1, TICAM1, TIFA, TIMP3, TIPARP, TIPRL, TK2, TKFC, TKT, TLE3, TLE6, TLL2, TMBIM1, TMC6, TMC8, TMCO4, TMEM120A, TMEM121, TMEM131L, TMEM143, TMEM144, TMEM170A, TMEM185A, TMEM205, TMEM240, TMEM260, TMEM38A, TMEM42, TMEM63C, TMEM8B, TMEM9, TMEM97, TMOD1, TMUB2, TMX3, TNC, TNFRSF11B, TNFRSF12A, TNFRSF1A, TNIP1, TNRC18, TNXB, TOMM34, TONSL, TOP1, TOP1MT, TOR1AIP2, TOR4A, TP53INP2, TP73, TPCN2, TPP2, TPRG1L, TPX2, TRA2A, TRIB1, TRIM13, TRIM3, TRIM36, TRIM37, TRIM41, TRIM45, TRIM56, TRIM65, TRIT1, TRMT10A, TRMT10B, TRMT13, TRMT44, TRMT6, TRMT61B, TRNT1, TROAP, TRPC4AP, TSC22D2, TSC22D4, TSEN34, TSLIG3A, TSLIG3B, TSPAN14, TSPAN15, TSPAN2, TSPAN32, TSPAN33, TSPAN4, TSPYL1, TST, TTC19, TTC27, TTC38, TTC39B, TTC7A, TTC8, TTYH2, TTYH3, TUBA4A, TUBB2A, TUFT1, TWF1, TWIST1, TXNIP, TXNL1, TXNRD1, TYMS, TYRO3, TYSND1, TYW3, UAP1, UAP1L1, UBE2K, UBE2V2, UBE3A, UBL7, UBR4, UCHL3, UFM1, UGDH, ULK1, ULK2, ULK3, UNC119, UNC13D, UNC50, UNKL, UPP1, UPRT, UQCRC1, URI1, USH1C, USP12, USP15, USP19, USP20, USP38, USP43, USP7, UST, UTP15, UTP25, UTP3, VARS1, VASP, VAV3, VCPKMT, VEGFC, VGF, VILL, VIM, VMAC, VMP1, VPS50, VPS9D1, VSIR, VWA7, VWF, WDR1, WDR27, WDR31, WDR35, WDR43, WDR53, WDR5B, WDR75, WDR89, WDR91, WDTC1, WHR1, WIPF3, WLS, WNT2B, WRAP73, WWC2, XPC, XRCC3, XRCC4, XRCC6, YDJC, YME1L1, YOD1, YPEL1, YPEL4, YTHDF2, YWHAQ, YY1, ZBED8, ZBTB21, ZBTB24, ZBTB47, ZC3H7B, ZC3H8, ZCCHC3, ZCCHC9, ZDHHC1, ZDHHC21, ZFP14, ZFP30, ZFP69, ZFP90, ZFTRAF1, ZFYVE21, ZHX2, ZMIZ2, ZMPSTE24, ZMYM6, ZNF140, ZNF180, ZNF202, ZNF219, ZNF25, ZNF266, ZNF274, ZNF32, ZNF331, ZNF354A, ZNF354C, ZNF362, ZNF365, ZNF383, ZNF395, ZNF438, ZNF503, ZNF527, ZNF554, ZNF565, ZNF566, ZNF572, ZNF613, ZNF688, ZNF697, ZNF706, ZNF791, ZNF800, ZNF839, ZNF850, ZNHIT6, ZZZ3
Column: mgen-12-01826-s020.xlsx-TableS15-ID_THP-1

Paper: PMC13600463 (part 3 of 4)
